Paper: PMC6938507
Source: Rummagene, which extracts columns of genes from supplementary tables. Genes are given as human symbols even where the study used another organism, and not in the table's order.

Column: 41598_2019_Article_56960.nxml--Gene_symbol
Caption: six chick orthologues that have been shown to be mammalian neocortical L5/6-specific or -selective markers**1**  Overview of markers of cortical layers 5 and 6 in this studyNR4A2CTGFNEFHTOXCTIP2FOXP2
Genes (6): FOXP2, NEFH, CCN2, BCL11B, NR4A2, TOX
